Paper: PMC13802256
Gene lists read by software from the paper's tables and supplementary files (Rummagene). Names were converted to human gene symbols, whatever the organism studied; row order is not kept.

Column: v1.xml-Table_A3-Gene
Genes (7): UCP3, ADRB2, IL6, TRHR, VDR, KCNJ11, MSTN

Column: v1.xml-Table_1-Group
Genes (6): TRHR, UCP3, ADRB2, MSTN, KCNJ11, VDR
